Paper: PMC10184620
Source: Rummagene, which extracts columns of genes from supplementary tables. Genes are given as human symbols even where the study used another organism, and not in the table's order.

Column: 41467_2023_38407_MOESM7_ESM.xlsx-Sheet_1-Differentially_expressed_genes_comparing_pre-treatment_PR_vs_PD_and_on-treatment_PR_vs_PD
Caption: on-treatment PR vs PD including an interaction term, and identified 29 associated genes (Fig. **4**)  Supplementary Data 4
Genes (29): ANLN BIRC5 BRIP1 CCL20 CCNB1 CD300A CD70 CENPF CLEC7A ENO1 EXO1 ITGAX ITGB8 LAMB3 LAMC2 LDHB LY9 MELK MET MYC PIK3CD PIK3CG PIK3R5 RRM2 SAMSN1 SOX2 TLR7 TYMS UBE2C

Column: 41467_2023_38407_MOESM5_ESM.xlsx-Sheet_1-Supplementary_Data_2_Pearson_correlation_of_genes_with_time_to_progression_at_on-treatment_setting
Caption: analysis on gene expression with TTP (n = 18 samples; Fig. 4d, Supplementary Data **2**)  Supplementary Data 2
Genes (166): A2M ADGRE1 ADORA2A ANLN APH1B API5 APOE AXL BCL6B BIRC5 BRCA1 C1QA C1QB C2 CBLC CCL14 CCL18 CCL5 CCND2 CCR2 CCR4 CD14 CD163 CD244 CD247 CD28 CD300A CD3D CD3G CD4 CD5 CD58 CD6 CD68 CD74 CD84 CD86 CD8A CD8B CD96 CDH5 CLEC7A CMKLR1 COL4A5 CSF1 CSF1R CTSS CTSW CXCL12 CXCL16 CXCR3 CXCR6 CYBB DAB2 DTX3L DTX4 EGFR EIF2AK2 ERBB2 EXO1 FASLG FBP1 FCGR1A FCGR2B FCGRT FCN1 FYN GIMAP4 GIMAP6 GLI1 GOT1 GPSM3 GZMA GZMH GZMK GZMM HAVCR2 HLA-DMA HLA-DMB HLA-DPA1 HLA-DRA HMGA1 HSD11B1 ICAM3 IFITM2 IL10RA IL6R IRF5 ITGA2 ITGA4 ITGAL ITGAM ITGAX ITGB2 ITGB3 ITGB8 KIF2C KLRB1 KLRD1 KLRK1 LAIR1 LDHB LILRA1 LILRB2 LILRB4 LOXL2 LY96 LYZ MMP9 MRC1 MS4A4A MS4A6A MSH6 MYC MYCT1 NCR1 NECTIN1 NFAM1 NFATC2 NKG7 P2RY13 PARP9 PDCD1 PDCD1LG2 PGPEP1 PIK3CD PIK3CG PIK3R1 PIK3R5 PPARG PRF1 PSMB10 PTGER4 PTPRC RIPK1 ROBO4 RORC RPL7A SAMSN1 SELE SERPINA1 SFXN1 SH2D1A SIGLEC8 SIRPA SLAMF7 SMAD5 SOX2 STAT4 TBXAS1 TIE1 TIGIT TLR4 TLR8 TMEM140 TNFRSF1A TNFRSF1B TNFSF10 TNFSF12 TNFSF13 TNFSF8 TREM2 TWIST1 UBE2C VSIR ZEB2

Column: 41467_2023_38407_MOESM4_ESM.xlsx-Sheet_1-Supplementary_Data_1_Differentially_expressed_genes_between_PD_vs_PR_at_on-treatment_setting
Caption: = 5. Differential expression analysis of PR vs PD samples identified a panel of **1**  Supplementary Data 1
Genes (153): A2M ADAM12 ALDOC ANLN APOE ARNT2 ATM BCL2 BCL6B BIRC5 BLM BRCA1 BTLA C2 C7 CCL14 CCL20 CCL8 CCND2 CCR4 CD1C CD2 CD244 CD247 CD27 CD28 CD3D CD3E CD3G CD4 CD40LG CD48 CD5 CD6 CD70 CD84 CD8A CD8B CD96 CDH11 CDH5 CDKN1C CENPF CEP55 CLEC14A COL17A1 COL6A3 CTSS CXCL10 CXCL12 CXCR3 CXCR6 CYBB DAB2 EGFR EIF2AK2 EIF4EBP1 ENO1 EOMES EXO1 FAP FGF13 FGFR1 GIMAP4 GIMAP6 GPSM3 GZMA GZMK GZMM H2AX HELLS HLA-DPB1 ICAM3 ICAM5 ID4 IFIH1 IFIT1 IFIT2 IFIT3 IL16 IRF7 IRF8 ISG15 ITGA4 ITGAL ITGAV ITGB2 KLRB1 KLRD1 KLRK1 LAIR1 LCK LDHA LILRA5 LTBP1 LY9 LYZ MELK MFNG MKI67 MRC1 MS4A1 MS4A6A MSH6 MX1 MYC NEIL1 NFATC2 NT5E OAS3 OASL PDCD1 PIK3CD PIK3CG PIK3R1 PIK3R2 PIK3R5 POLD1 PPARG PPARGC1B PROM1 PTGS2 PTPRC RAD51 RELB RELN RRM2 RSAD2 SELL SELP SFRP4 SH2D1A SLC7A5 SOCS1 STAT4 TBXAS1 TGFBR2 TIE1 TIGIT TLR7 TNFAIP3 TNFRSF10B TNFRSF11A TNFSF12 TNFSF8 TPI1 TRAT1 TYMS VEGFC VTCN1 ZAP70 ZEB1 ZEB2

Column: 41467_2023_38407_MOESM6_ESM.xlsx-Sheet_1-Supplementary_Data_3_Comparison_of_all_pre-_and_on-treatment_genes_of_interest_in_each_condition_pre-_vs_on-treatment
Caption: in pre-treatment samples were weak and not statistically significant (Supplementary Fig. 4b, Supplementary Data **3**)  Supplementary Data 3
Genes (156): A2M ADAM12 ALDOC ANLN APOE ARNT2 ATM BCL2 BCL6B BIRC5 BLM BRCA1 BTLA C2 C7 CCL14 CCL20 CCL8 CCND2 CCR4 CD1C CD2 CD244 CD247 CD27 CD28 CD3D CD3E CD3G CD4 CD40LG CD48 CD5 CD6 CD70 CD84 CD8A CD8B CD96 CDH11 CDH5 CDKN1C CENPF CEP55 CLEC14A COL17A1 COL6A3 CTSS CXCL10 CXCL12 CXCR3 CXCR6 CYBB DAB2 DKK1 EGFR EIF2AK2 EIF4EBP1 ENO1 EOMES EXO1 FAP FGF13 FGFR1 GIMAP4 GIMAP6 GPSM3 GZMA GZMK GZMM H2AX HELLS HLA-A HLA-DPB1 ICAM3 ICAM5 ID4 IFIH1 IFIT1 IFIT2 IFIT3 IL16 IRF7 IRF8 ISG15 ITGA4 ITGAL ITGAV ITGB2 KLRB1 KLRD1 KLRK1 LAIR1 LCK LDHA LILRA5 LTBP1 LY9 LYZ MELK MFNG MKI67 MRC1 MS4A1 MS4A6A MSH6 MX1 MYC NEIL1 NFATC2 NT5E OAS3 OASL PDCD1 PIK3CD PIK3CG PIK3R1 PIK3R2 PIK3R5 POLD1 PPARG PPARGC1B PROM1 PTGS2 PTPRC RAD51 RELB RELN RRM2 RSAD2 SELL SELP SFRP1 SFRP4 SH2D1A SLC7A5 SOCS1 STAT4 TBXAS1 TGFBR2 TIE1 TIGIT TLR7 TNFAIP3 TNFRSF10B TNFRSF11A TNFSF12 TNFSF8 TPI1 TRAT1 TYMS VEGFC VTCN1 ZAP70 ZEB1 ZEB2
